Source: Rummagene, which extracts columns of genes from supplementary tables. Genes are given as human symbols even where the study used another organism, and not in the table's order.

Genes (5): C2, C6, C3, C5, C4A
Column: main.pdf-2-Unnamed_0; main.pdf-3-Criterion; main.nxml--Unnamed_0; main.nxml--Criterion
Caption: calculated by using Eqs. (9), (10)). An illustration of this procedure is outlined in **Table 7**  Final relative weights for criteriaC1C2C3C4C5C6Total

Paper: PMC8820065
